Source: Rummagene, which extracts columns of genes from supplementary tables. Genes are given as human symbols even where the study used another organism, and not in the table's order.

Genes (12): C12orf57, C2, C3, C4A, C5, C6, C7, C9, F2, F3, HMX1, RLN2
Column: 41598_2020_Article_65635.nxml--WWTP_cluster
Caption: the calculation of daily discharges of ARB/ARGs and selected FPB, a total number of **2**  List of wastewater treatment plants under investigationcommunal (C)C2C3C4C5C6C7C8C9C10C11food (F)F2F3F4hospital (H)H2H3H4H5H6H7H8

Paper: PMC7265433
